Paper: PMC3852817
Source: Rummagene, which extracts columns of genes from supplementary tables. Genes are given as human symbols even where the study used another organism, and not in the table's order.

Column: 1471-2369-14-225-S1.xls-Sheet1-Unnamed_1
Caption: generated a table with only differentially methylated CpG islands (DMRs). Table 2 and Figure **1**  Additional file 1: Table S1Comprehensive list of all differently methylated regions (DMRs) between Bulgarian female patients and Bulgarian female controls  Click here for file
Genes (243): DLG1, DDX59, CYB5B, TSPAN15, ETNPPL, FBXL3, POLD1, AMDHD1, PRRT4, CCDC175, NANS, ZNF84, CA5B, RASGEF1A, METTL5, PXMP2, SURF2, USP43, TNFSF9, CC2D1A, BARHL2, TMEM200C, GABRG3, XKR6, LCNL1, DAZ1, TMEM145, CTHRC1, CCR10, CEBPG, NUS1, EXD1, OSCP1, MACF1, ASAP3, CSNK1D, ZFYVE21, NLGN4Y, CATSPERT, CRELD2, MATN1, RAD23A, ZNF148, TCHH, RAD52, CDK16, ZNF518B, TFAP2B, CNOT12, ADAT1, HOXA9, AFF4, NGFR, DSN1, BRSK2, RARRES1, KCNK18, PAPLN, TBL1X, FOXK1, RAD21L1, USP2, STX2, CYGB, ARL5C, SYDE1, RBMY1F, OTOP3, TAFA5, SACK1B, ABCD4, SLC7A4, MARCHF10, BCOR, PTPRF, CPSF7, TMSB10, MFSD2B, PTPRS, GRIN1, MYRF, MTA1, ZNF513, ANGPTL6, KMT5C, TEAD3, FASTK, DTNB, DHRS1, SLC30A10, GLB1, PITPNA, PCBP2, CXorf38, CITED1, TJP1, GAMT, SLC26A1, RECK, DRAM1, SPTBN4, SLC17A7, CRADD, LTBP4, REC8, ARHGAP23, RBFOX1, PIGM, PIF1, MED22, PRSS36, ESPN, RNASEH2A, BCKDK, CERS6, PMEPA1, PSRC1, GINS3, DLGAP2, KIAA1549, POLR2I, ITM2C, BCKDHB, ZNF804B, POC1A, ERCC1, NPM3, SEC61G, TBL3, NRN1, POLR2C, TOM1, GFAP, ZNF692, TMEM187, FLNB, GALNS, STXBP1, DDRGK1, LEPROTL1, IQSEC2, FEZF2, BDH1, LRAT, WDR38, PAK4, GABRA5, IL17C, TRIM28, ITPR3, IL17RA, RALGDS, MDC1, FAM32A, FOXA2, ZNF177, PHF20, SOX17, EPHX3, HNRNPU, LAPTM4A, ZER1, ZNF189, RHOC, RNF19B, ADAM32, RBMY1A1, TOP2B, KNDC1, MAPKAPK5, DAZ4, PLTP, ST7L, EGFL6, LRCH2, CARHSP1, ENOSF1, SLC8A2, FA2H, WNT6, FBXO27, FZD9, ZNF615, LTA4H, TP53INP2, CASR, NFYC, ANK1, ABO, PLCL2, POLA2, APC2, TM7SF2, PPP1R15A, RNF216, TSPY2, FAXC, AKT3, GSG1L, HTRA4, TMEM74B, C10orf88, GABRD, OSTF1, CBX1, DEPDC7, HCFC1, PRDM16, CUL7, GPD2, DYSF, LMAN2L, ZFY, CES4A, PIP5KL1, FH, FAM117B, EME2, ADAM15, ZFR, RGL3, GTPBP1, AMACR, PAPSS2, RAB11FIP1, AVPR1B, WDR43, EIF4G1, MAD2L1BP, ZNF311, SEC61A2, TDRD5, TRIP10, KCNH4, SLC16A12, ANKS6, DMRT2, SRY, PNKD, PLEKHA7, HDAC11, SHOX, RUVBL1

Column: 1471-2369-14-225-S4.xls-Sheet1-Unnamed_1
Caption: patients to be 293 (Additional file 1: Table S1), in Bulgarian male patients – 9**4**  Additional file 4: Table S4Comprehensive list of all differently methylated regions (DMRs) between Serbian male patients and Serbian male controls  Click here for file
Genes (905): RPS10, MAD1L1, MAPK6, RBM45, OTUB1, ZNF585B, PTCH2, DCC, C16orf46, AIFM2, GRIA2, XPC, PSMD8, PRELID3B, BARHL1, RNGTT, WNT10B, KAT5, TUSC1, PLCG1, KCTD5, TTLL13, MKRN1, MYO5C, C19orf12, FRZB, CST3, IQGAP1, UQCC2, EVC2, EBNA1BP2, CALML6, ATP10A, MAPK8IP1, LACTB, PPP6C, LMNTD2, CEP89, DRAM1, ULK2, PTPRE, CFAP53, ARPC2, ZIC1, ABCC10, LRRC14, EPB41L3, ZFYVE27, GPR83, NOM1, SOCS3, PPT2, SSR2, CES4A, P2RY2, UTF1, PSMB7, SMARCA4, USP21, SENP5, HAND2, DTNB, SORBS2, GALT, ARHGEF18, ATXN10, TUG1, GIPC3, VRK1, MSX2, DNAJB1, PPM1G, PYY, DLGAP5, SLC9A6, GAPVD1, POU3F4, TRAF2, SCARF2, RIPOR1, ZNF444, AQP2, ZNF555, TMEM70, GLI2, REX1BD, AMZ1, MAGI2, SAC3D1, PPP3CB, BDP1, FLNC, CCNQ, PHAF1, CDKL2, SLC67A1, CNTNAP2, PROKR1, TMEM215, RBM17, ALDH1B1, DSCAM, ZFP69, ROPN1L, GUCD1, IGFLR1, COL18A1, TRIM15, MRPL58, DEDD2, EIF2B3, SPECC1L, ECI1, RAB5B, SOCS1, ODF2L, METAP1, CLPTM1L, MPRIP, GNE, TLE2, VPS4A, SLC9A3, CNGA3, ZDHHC17, OCEL1, STARD5, TAFA5, CCNYL1, AMBRA1, OAZ1, FARP2, CACNA1B, LPO, GPR62, NIPAL3, PIM3, AGAP1, UGGT2, CHPF, GTF2I, CRYBG2, STYX, CEP20, SLC5A5, UBE2QL1, PPP2R3B, LONRF3, CFAP65, EXOC6B, GRIA3, NEFM, NRTN, UGT8, PTDSS2, ALDOA, SDK1, TMEM167A, GIPC2, EPHA10, ANAPC4, DCXR, GINS1, IGDCC3, BIRC5, KIRREL2, TRMT2A, VEGFB, PSMD6, IFT38, REXO2, CASR, ZNF480, TNFRSF4, GSR, KIF19, RCN3, SP6, RET, AMDHD2, WDR5, SMG6, RANGRF, OTOP3, SIAE, MARCHF10, SRCIN1, UBE4B, PRDM8, TAF3, PNPLA5, KIRREL1, MKNK2, RAD50, ZFP90, SNX32, TAF10, GPS1, ITGB1, FAM117B, LRAT, RRP9, GRINA, DNLZ, ZNF398, SHPK, KIF2C, ESRRG, SIVA1, MRPL4, FLOT1, NAA40, SHROOM1, PTCD1, RAD9A, RAD18, TMEM222, ZBTB43, TESK2, SEMA3B, C4orf36, SLC29A2, ASCL2, PROP1, FARSB, HSPA1A, COPB2, GRIK1, AGFG2, LAD1, SOX14, NDUFA3, LMF1, IRF5, PLEKHB2, RHBDD1, TTC33, WDR86, CDC25B, PPCS, ANKRD29, PFKFB2, SLC6A3, WDR45B, FBXL2, PARN, FBXL16, RHEBL1, COL11A2, HLTF, KLHDC4, RBSN, YIPF6, PCMTD2, HECTD3, RCCD1, PCP4L1, HLX, PRAF2, SNRNP35, FRS2, ESR1, GNG7, FBXO6, CDT1, XRCC1, SLC26A11, TMEM107, TBKBP1, SPECC1, TM2D3, DHODH, STAP2, ZNF264, ZNF768, GPC3, SPDYA, CEP104, LRRC32, GPSM2, INCENP, MTSS2, PRKCD, MAP4, HBQ1, SCRN2, AP4E1, DENND2C, PIP5KL1, VSTM2A, ZNF584, COQ10A, TRIM62, POLRMT, CMC4, NUDT18, ESPN, PXMP2, UFSP1, RUVBL1, HID1, DRAP1, USP4, GSTO2, SNAI1, ATN1, NAXD, C20orf144, TCAF1, LEKR1, GEMIN4, KATNAL1, AHDC1, ZNF589, CACNA1A, IVD, SRPRA, CALY, ASAP3, AKT1S1, METTL24, ZNF771, XKR8, MFSD2A, NBL1, ADAMTSL4, ZNF804B, CTSV, EPB41L5, GNAZ, INAVA, TUB, MYH10, PACS2, TARBP1, MEIS1, AGMAT, NREP, CDC20, ZNF83, GAS7, EPHA5, WSB2, IFIT5, TMCO6, POLE, ISM2, MYF5, MFAP1, NOL9, PCDHAC1, SUN1, ABHD17A, BRAF, SLC46A1, DENND2B, PSMC1, LAMTOR5, NCLN, ZNF77, HOXC13, TEPSIN, EPOR, MEGF6, ABHD8, RTN1, TACC2, C2orf42, PTPRJ, RBFA, WDR18, ARHGEF6, ELOVL1, ADPRS, GINS4, NELFB, EPS8L2, XPO7, PYCR2, EEF2K, ZNF623, SFXN1, RGS6, ABI2, ATP5MJ, CDH24, SIGLEC10, RRP8, FAM193B, SEMA5B, DNAJC27, ZNF329, MAP2K3, DLST, YY1AP1, SELENOM, SEC61G, CHCHD6, SHE, UNC13A, TNRC6B, TTLL11, SLC5A8, GATAD2A, DPH1, ARL9, ELAVL4, PDLIM1, ZNF544, ZNF134, UNC79, GRIK5, TMEM219, PAPLN, OBSCN, GCDH, CHRND, COX19, NXPH3, MMAA, UNC80, KPNB1, SALL1, FKBP1B, PDE8B, LSM11, CASKIN2, EARS2, IQCE, TP53INP2, JOSD1, DERL3, EXO5, DYNC2I2, TIMELESS, ST3GAL6, ZNF569, BMAL2, SRL, CEP72, ZNF324B, ZNF30, ZNF221, FXN, RASIP1, CDC50B, RAD17, ERO1A, ADGRA2, SLC47A1, NRXN2, BBS5, LRRC27, ZNF414, ZBTB8B, AFG3L2, NUP42, TRAPPC11, TOMM5, UBE2O, ANO8, PRKD1, GLDC, INTS15, NTAN1, PPP2CB, BRK1, NCKIPSD, IL17RA, CWF19L1, EHBP1, PSMD2, CHMP2A, DMAC2, PHYHIPL, SNRNP70, LSM2, TTLL3, ZNF485, GMNN, PITRM1, FANCA, DMWD, PALLD, SPON2, FANCC, PPP3CC, SLC30A10, RWDD2B, SYNDIG1L, NTNG2, ZC2HC1C, SLC27A4, TMEM41A, MON1A, AP5Z1, PTPN18, GPR137C, VEGFC, MED25, NAGLU, KDF1, DCST1, ATP6V1G1, TRAP1, SNAP23, PKN1, PTPRS, REPS2, MAP3K12, RTL8C, ARMC1, RUSC2, PSTK, BTC, INTS5, GSDMD, ZFP3, WDFY3, UNK, KDM2B, FZR1, NUP62, TMEM163, DMD, DRAXIN, MSH3, FEZ1, SLC39A14, PLPPR3, SPMIP4, PRELID3A, HBS1L, THAP11, FBP1, COX8A, TTYH2, SLC12A6, ZNF653, DHX9, FNDC11, PNMA8A, FASTKD5, MARCHF8, CBFA2T2, COL9A3, SPRYD3, SPOUT1, LMAN2L, TAL2, ZNF551, DNAJC4, SAE1, DDX19A, RGS16, ADSS1, SLC44A3, UNC93B1, HOXD11, IQSEC2, TPI1, RNASEH2C, STX1A, RIPOR2, ABCA7, ADGRB2, MAGIX, EDIL3, ARRDC1, MAP2K2, NYAP1, THSD1, BSCL2, ZNF497, SYT13, COL9A1, PDXK, ANKFY1, DLGAP3, MORN4, TK2, SCNN1G, SRF, NARF, POP7, ANKRD39, ERGIC1, WNK4, TRIM45, GATA5, MEN1, PAPSS2, LPCAT1, PRR5, AVP, ZNF557, TRIT1, CUL2, PPME1, CYP8B1, DCAF1, FAM135A, CASD1, LIN28B, GCFC2, ZNF256, PSME1, SLC6A15, REXO4, DUSP12, PC, RUNDC3A, INSC, VPS16, CD2BP2, PRSS12, TMEM129, CLEC4G, ZC3H3, GALR3, SDR16C5, RFC5, STOX1, BFSP1, IL17C, SIRT1, TSC22D3, CBLN4, CHDH, EPHB3, JRK, CFAP20DC, SLITRK2, SLC66A2, PSMD1, PYCR3, AIF1L, TSC2, SGMS2, ECH1, B3GNT7, TMEM115, RASL11A, MIXL1, DNASE2, YIPF4, USP19, ZNF879, ANTXRL, CCT4, UGCG, ERN2, ZNF177, TCOF1, LONP2, LRRC47, DRC4, ATG9B, SRGAP1, BMP8B, ZCCHC7, NUMBL, AGTR1, ARHGAP6, DSN1, BHLHA9, PRPF18, ARHGAP44, PARL, NUS1, ZNF396, HECA, MAP3K15, TIPE1, CWC25, TOMM6, PFKFB4, SLC38A7, YIPF2, PDIA6, ANKRD46, IGFBP1, RYBP, CYREN, TTLL1, UBE2H, PAF1, ANKRD9, BAX, ZNF593, RHOT2, SNUPN, NAA50, SUCLA2, ZNF740, ZDHHC15, PGAM5, ZNF331, CFAP157, POLL, CASK, GPRC5C, TRIM58, HYAL2, STARD9, FUT1, DEPTOR, SPEG, NEK4, MAB21L1, HS3ST3B1, BLOC1S4, CYP20A1, FANCE, GPC2, SLC27A3, MIIP, TTC36, MTM1, KLHL13, USP48, C2orf68, SSBP4, GRHL2, STK16, ZBTB40, GPR157, PSTPIP2, DCP1A, POLG, VEZF1, CDK5RAP3, TSPYL1, NOX5, NYX, HHAT, LTO1, KIF3A, KIAA0319, DNAJC5, JAGN1, RNH1, CCDC106, CKB, PPP4C, PAX3, CCDC83, HDAC11, GFUS, RRP1, DENR, MACROD1, PINK1, GLI4, UBE2V2, RPL36, USE1, ID2, TRA2B, P4HA2, ADAMTSL5, PLXNA1, ZMAT1, PAQR7, IAH1, DNAJC30, ZNF566, ZNF274, GDF10, TMED4, TFCP2, ZNF521, MT1E, HAUS4, ELP6, SLC45A3, NODAL, ZNF34, ELMO2, STARD8, FAM199X, ADAM19, ZFAND1, TMEM192, BEST1, SLC12A8, GNA14, SLC35B4, SPPL3, GPS2, MT2A, CNIH2, SELENOW, CHST3, TMEM134, RTL5, CA4, COIL, UNC5B, GIT1, SYBU, DMRT2, AACS, AMER3, HILPDA, ZNF671, NRGN, HACD3, HENMT1, GCNT1, NXN, MESD, ZNF570, SCGB3A1, KCNT1, NR2E1, RBPMS2, HDDC2, C1orf21, ZNF594, SLC35C1, PXYLP1, STAC2, PLEKHB1, APBA1, RHOC, CRLS1, CCNB1, RREB1, SSC4D, EPHX4, HOXD10, TPGS1, MIER1, CCDC12, TFR2, LRRC61, TANGO2, OBSL1, MED15, SLC17A7, ETFA, ADAT1, LARP1B, DLX3, NOP53, GPRASP2, RABAC1, FSTL3, GET1, EPS8L1, VPS28, COL5A1, NMRK2, CPLX1, USP39, LDB3, TJP1, GPR161, MTG1, CBLN1, ZNF701, TAP2, PIP4K2C, SLC35F6, IDH3B, SPACA6, ZDHHC16, HDAC10, SPOCK1, PLPBP, ESPL1, ZNF526, HSPA9, TRAFD1, DUS3L, ERICH5, TOR2A, FICD, AAAS, CLCN7, SHISA6, TYRO3, HAUS1, ZNF517, CAMKK1, RMDN3, OLA1, STXBP2, TAB1, GP1BB, MBOAT1, SPHKAP, FN3KRP, EIF4G1, FUCA2, FAN1, MORF4L1, DLX2, KIFC2, YBEY, LRRC45, GSPT2, CACNB4, XYLT2

Column: 1471-2369-14-225-S2.xls-Sheet1-Unnamed_1
Caption: CpG island and generated a table with only differentially methylated CpG islands (DMRs). Table **2**  Additional file 2: Table S2Comprehensive list of all differently methylated regions (DMRs) between Bulgarian male patients and Bulgarian male controls  Click here for file
Genes (884): PPP3CC, PRDM8, ZP3, ZBTB10, FAM234B, UGGT2, AVPI1, ERRFI1, MXD4, WIPF1, TSPYL2, PPP1R12B, MGRN1, HMOX2, KLHL9, DCUN1D4, LRRC41, CCNYL1, ELOVL7, EFR3A, VSX1, CLCN1, CLIP4, AP1S3, TRAM2, ZNF169, ARHGAP6, NMB, GPR68, ADRB1, RASGEF1A, LOXL1, SSC5D, OLA1, RREB1, STRADB, DACT1, HS3ST3B1, CABP1, GCFC2, USF2, PPFIA4, ZZEF1, PLXNA3, ZNF787, ZFYVE21, MGAT4A, IRAK2, ZNF786, SFRP5, SPATS2L, SACK1B, ZBTB8B, ATP8A2, IDH3G, TP53INP2, FSTL3, CD247, TIGD6, HOXD3, CFAP46, HTRA3, LYRM4, GSR, ACTN4, GUCY1B1, TM6SF2, TBC1D12, PXK, USP4, CNIH3, SAXO5, NCAN, CNNM4, CUL4B, PSME1, MAP2K3, ANKRD39, TRIM14, DLX3, CCDC28B, ZNF185, SCUBE1, MYCL, GABRG3, FZD6, LONRF2, RIOX1, RAP1GAP, ETNPPL, SPIN3, CDX4, NME3, FGF4, H2AX, EPS8L2, NEK3, GNAZ, SSC4D, CC2D1A, FHL1, SSBP4, GALNT7, SLC47A2, VPS37D, OSBP2, SAC3D1, SGK3, KCNC3, UFSP1, GUCD1, ARX, POMT1, PPP2R5B, NONO, ARHGEF4, UNC5D, RPL10, NETO2, SGCE, ZMYM3, OGDHL, DAG1, HDGFL3, BMAL2, PNMA1, PDE4C, RAB36, SUV39H1, RTN1, ZBTB40, DLGAP3, CHST7, SHOX2, OR2C1, SLITRK2, EMP2, CFAP184, MTM1, SCGB3A1, SIRT1, ERCC1, RBFOX2, UBTD1, SEC61A2, SLC9A3, POLD1, DACT2, LYSMD2, SYT5, CRTC3, SFXN1, ACTR3, MEDAG, GRB7, TADA2B, TMSB15B, UBE2V2, MLST8, SRGAP1, MSL3, LIN7B, PRDM16, GPR101, PITPNA, IL17RA, FAM199X, CLCN7, FIP1L1, KCNT1, NR5A1, RP9, CDC50B, TNIP1, NPTXR, TBC1D10A, SYNGR3, C2orf69, ZNF398, FAM222A, SAMD13, GNAQ, E2F6, PTGES2, SLC2A1, FGF8, CHST1, PAG1, CA4, GNMT, NPM2, KDM4B, C20orf144, ELOA, IL17RE, STIMATE, ARHGEF6, SKI, GAB3, A4GALT, NUP210, MOCS1, SAP30L, PPP1R13B, FGFBP3, ZNF511, SOST, NXPH2, IQCE, GRIA2, MNMIP1, ZNF593, SLC9A7, VSIG10L, POLR1E, NAPRT, DUSP14, CACNA1E, ARL2, TMEM134, ABCG4, PPP1R36, FADS6, SARM1, EOGT, KEAP1, PJA1, FUT1, TIFA, GJA3, ME1, KIAA0232, C2orf81, RNF24, MFAP3L, UQCRFS1, ZNF778, SLC46A1, TRAPPC9, C5orf52, CALY, SEC61G, CYGB, FAABTP, DTX1, NPC1, SPECC1L, RNF157, MNX1, MCM10, KCNA6, MACROD2, LHX6, SIAH1, FZD9, FBXO21, DBF4, AMDHD2, CLPTM1L, WASF3, NALF2, KHDC1, EBP, OR10P1, ATP9B, MFGE8, TEAD3, SCML2, TNK2, ZNF536, MYBL2, BAMBI, JAK3, NPHS2, TTLL5, HPDL, ZNF783, ANXA2, DNAH14, EEF2K, WIPI2, SLC26A11, LTBR, BHLHA9, CASK, EEF1A2, GPC3, TMEM184B, TAP2, SLBP, NME2, MSX1, TBR1, FAM110D, RPS16, MMP9, NGB, FBXO7, BOLA1, RNF38, EIF4E3, GABRA5, FRMPD4, TRIM17, LRRC75B, PALLD, TALDO1, BRSK2, C1QTNF5, MAPK8IP1, TMEM219, FXN, C2orf68, EPHB3, SRD5A3, RAN, NEXMIF, RGL3, PLCD1, MYADM, PRELID3A, INSRR, OSBPL9, KREMEN1, AUTS2, TONSL, SPEG, GAREM2, SLC35E4, MTMR2, C10orf53, RNF19B, TUBA1C, TUBB4B, NDST2, RBMS1, MATCAP1, EPB41L3, SELENOV, ATP5F1E, VWA5B2, POGLUT1, NANS, TMEM179, NEK4, CNNM1, ZNF341, FAM120B, VSTM2A, RIPOR1, SLC66A1, RASIP1, CHRNA4, C4orf36, WDR43, FAM8A1, ELF4, KCNK6, DNA2, LIPE, C2CD2, TFE3, FAM50A, EZH1, TFAP2B, ATP5ME, PDGFC, AMN, UBXN7, ZNF696, TBC1D31, CHGA, SLC6A3, ARHGAP45, ANGPTL4, ADRA2C, TTLL8, RHBG, HES6, GK5, ZFX, C17orf107, SHOX, ANAPC4, IAH1, RABEP2, ARL8A, TRIM72, KCNIP2, TPGS1, SQSTM1, CD276, AAAS, BMERB1, TMEM222, PINK1, PTPRE, TMEM177, PPP2R3B, SCUBE2, TTC36, KLHL15, CHCHD10, LDLRAD2, CTBP1, SLC25A17, LCNL1, CCDC85B, ZNF630, SCMH1, CPSF6, DENND5B, FAM167A, SLC17A7, NES, MIXL1, CRYGN, GJB3, LARP1B, PLEKHF2, ADGRD2, THNSL2, PXMP2, PRKACA, CAPN7, VGLL3, TCHH, PNPLA3, ITGA11, AMH, PCDH8, CBARP, RAB40B, PGBDF, SENP5, AHDC1, TUBGCP3, RAD23A, TUSC1, WAS, FARP1, GRIN1, TRMT2B, DISP3, VWA2, ACVR2B, METRN, KLHL11, TMEM187, RACGAP1, MAST3, UBE2H, SLC2A6, SLC26A6, PARK7, EGFL6, HERPUD1, HEATR3, ZFP92, ZIC4, TTC22, ARSB, DNAJC6, FASN, FLII, VCL, URI1, DYNC1H1, EFR3B, SOWAHD, TAF5L, ARHGEF18, CCNA1, BHLHE41, PSMD6, LATS2, RHBDL3, PTPN18, FGF20, CLN8, RUNDC1, NSFL1C, SPTBN4, NDFIP1, ZDHHC21, ANKS1B, LDOC1, KIRREL2, PEX10, PDE6B, TMEM45A, MOXD1, MID2, HMGCLL1, MAP7D3, HNRNPH2, CRTAP, SHF, CEP15, ITGB1BP1, TBXA2R, RASA2, RNF40, EMD, LHX8, MRGBP, MTFMT, ITGA3, PAX5, SLC25A14, STARD9, CAMSAP1, GAL, NAT14, NADK, UBE2N, ACAP2, TARBP1, ENTPD2, NT5M, CDH6, AKAP19, MSRB1, RET, PCDHGB6, GSG1L, GTF2I, ACTL10, NRROS, TFEB, PRR18, JAM3, DOCK8, CIDEB, WASF2, IRF5, LRRC56, HCRT, NCS1, CYB5R4, ARFGAP1, DDAH2, NECTIN2, DCAF5, CYC1, HOXC13, DUSP5, STK32C, MAP1LC3B, SLFN13, ATP6AP1, PPIA, PARP10, RANBP17, SYMPK, MTSS2, NTRK1, ZXDC, NEUROD6, SYBU, SCNN1B, UBR3, MARCHF9, FDX1, LRRC55, CST3, LTBP4, PPM1H, PAPLN, MARVELD2, SACK1F, PPFIA3, DCST1, EMB, CRELD2, DPP8, AGPAT2, ARRB1, GPR50, CHST13, HTR2C, SLC16A14, ASL, LIG3, DRC1, CAPN2, PROSER1, NUDT16L1, HACE1, LRRC32, SNX29, IFNGR1, VPS13A, SPN, INPP5A, HRH1, ST14, IKBKG, TNFRSF13C, SNORC, KIF17, EPB41L5, LEKR1, ABR, GSAP, APLN, DNAJB1, VEGFB, RELT, CCDC170, GADD45GIP1, CAMTA1, CRB2, NUDT1, PCBD2, MEGF6, GPR143, UBE2D2, IL20RA, ECRG4, CYP2U1, ZNF239, P3H4, UHRF1, CDH1, EEFSEC, KRT86, CDPF1, CLIP3, RER1, ATN1, MAP4, NARF, NCLN, TNXB, CYP26C1, PISD, EPHA10, MRPL55, ZDBF2, ABHD13, IL12B, LPL, KCNQ2, TMEM185A, SHMT1, PLPP6, DENND1B, HDLBP, TRIM28, BICDL2, SAE1, FXYD4, CIDEA, FOXA2, BCAR3, CLOCK, GLTPD2, NOS2, ARHGEF15, MATK, GPS1, C1QL4, GABRD, CDS2, AQP2, EPPK1, ZNF148, USP25, MTG1, NAAA, S1PR3, IRF2BP2, TBL3, ZAR1, ABHD12, NFKBID, BNIP3, HMOX1, SHE, MTHFD1L, UTS2R, ZDHHC20, BECN1, SLC18A3, LINGO3, SNED1, TIMM17B, PSKH1, PIP5KL1, MTA1, IGF2, HNRNPU, ATXN7L3, IGFBP1, SLC25A33, TMEM185B, HDAC11, KDM2B, TPCN2, ZFP82, RCN2, OTUD3, KCNK12, TAPT1, TNK1, STARD8, UNC80, TRIP10, PRKCG, MINDY2, TSPAN7, ZBTB33, RTBDN, FAM3C, MAGI1, ZDHHC16, MSH3, SEMA3B, HACD3, PTK2, CDC16, KIFC2, ZNHIT3, ZNF324, MSL1, GYG1, RALA, TMEM61, VDAC1, MATCAP2, FAM53A, MON1A, WNT3A, MPP3, ARMH3, GPSM2, ZC3HAV1L, VMA21, MBNL1, PROSER2, ZNF507, SPIDR, CYP20A1, SYNM, SERTM1, SCN1B, TNPO1, NFYB, FIGLA, WNT10A, MINDY4, RIMS1, MACROH2A1, ADAMTS17, EFNB1, DYNLT3, CLBA1, RIMKLA, CHSY1, CELF4, FREM3, GABBR1, MOB3A, SECISBP2, FA2H, CKAP4, ZNF580, SYCE1L, ZBTB47, TTPA, SPON2, DCBLD1, TMEM8B, IL17D, ABHD11, SDHAF4, LKAAEAR1, LYPD5, MME, JHY, HLX, OAT, MAP2K2, UIMC1, LUC7L, DDX51, PCDHAC2, TEF, DIS3L2, SIGIRR, DLST, LRRN2, GAP43, RNF39, SRGAP3, LPIN1, CHTF18, TRIT1, UNC93B1, SORBS3, RNF207, FBXL7, NCKIPSD, MBOAT1, ARHGAP23, TUSC3, HPCA, ZNF513, AEN, RYK, IRAK1, SLC6A6, LEMD2, TAL1, C1QBP, CHDH, IFT38, SLC25A5, SNAI3, FLNA, S1PR5, XK, FAM135B, MCF2L, DLGAP2, TFR2, DPP10, UBE2J2, ASB1, SNN, DECR2, ZNF488, MYO7A, OCA2, FBXO6, PPM1G, ERMARD, ZFP2, FIGNL1, CAPG, TPM4, GATD1, PDZD4, ZCCHC24, FBXO42, ADAM33, ZDHHC8, TF, EEA1, ERICH5, ERC1, ADAP2, GDF10, SPOCK1, PKN1, UVSSA, RNH1, ZBED3, FMNL1, CARD10, SPATA33, SLC25A6, TLCD3A, MORN1, EMC6, GPX4, LENG8, KLRG2, ZNF777, PTCH2, CYREN, PCBP2, FOCAD, FZD7, RERG, SURF6, TMEM145, PDXK, ARHGAP31, TSPAN15, CSRP2, ADAM8, NSMCE3

Column: 1471-2369-14-225-S3.xls-Sheet1-Unnamed_1
Caption: supplementary tables. We estimated the number of DMRs in Bulgarian female patients to be 29**3**  Additional file 3: Table S3Comprehensive list of all differently methylated regions (DMRs) between Serbian female patients and Serbian female controls  Click here for file
Genes (889): SLC9A3, TFR2, RUSC1, PLPBP, OSBP2, PMM1, RNF207, NRN1, CASP3, SOCS1, PACC1, GDA, METTL5, PLXNB1, MARCHF10, DPP7, COL9A2, STX1A, SHF, ECH1, SPRYD3, ARPC1B, CYP4X1, ZNF771, ACTR1B, ZNF778, BRSK2, CSPG5, RNF4, SAPCD2, GNG7, LTC4S, HPCA, SDC4, INTS1, GSTO2, NYAP1, ACOX3, COPS7A, SCAMP2, ADSS1, GUCD1, MAMSTR, RAB4B, RIPK3, PSMD2, CIAO3, AP2S1, GOLGA8B, MACF1, PRELID3A, SSC4D, CRYZL1, ZIK1, VHL, VEGFB, USP24, CCDC83, PIGG, ACSF3, PAF1, TACC1, TUBGCP3, ST8SIA4, RAB5B, MIEF1, ZNF281, ACBD3, FBXO39, FAM3C, JOSD1, CEP76, ESPN, CNNM4, MTHFD1L, TMEM134, ITGB5, SERPINB9, MAP3K11, NAA20, EGLN2, MYOZ3, TPI1, RYR3, MAPK6, NFIX, L3MBTL2, ORC1, LMNB2, LMTK2, ALDOA, ENHO, UVSSA, SPMIP4, UBAP2L, TTC23L, CEP250, PEX7, SEMA4B, ZNF256, FXYD6, TMEM214, CCNC, ACAP3, PBK, DCP1A, UBR3, ACY1, KIF1A, SNX21, MRPS2, CATSPERG, KCNQ3, SPOUT1, ARMC1, SMU1, TCERG1L, TMEM171, CAPG, SLC60A1, PSMB6, MSH6, NCLN, PRDM16, TAL2, HHAT, STAP2, ABCB4, GCFC2, FRS2, CARD10, ANKRD9, FAM184B, FZR1, HSBP1L1, CLTB, C3orf70, TAB1, CASD1, CEP72, HCN4, MEN1, C2orf68, TESK2, TOR1B, TMEM184B, WNT11, B4GALNT1, CYB5B, SPHKAP, NOM1, POLD4, YY1AP1, TAP2, IQSEC1, ARHGEF18, TMEM132E, PRKD1, WDR4, AIFM2, LARP1B, EARS2, PYGO2, RASIP1, OCEL1, NR2E1, ZDHHC12, SCMH1, MCUR1, MMP9, SLC6A3, ADAR, ATP6V0C, ATP1A3, ZNF180, GPR161, GRIK5, RUNDC1, WNT3A, SUMO2, SENP5, MED21, DHX37, CASR, NPHS2, ULK2, ZNF507, FERMT2, ZNF473, ZNF251, CEP85, YPEL3, EPS8L1, SLC6A7, TRAPPC11, DYNC2I2, UBE2J2, PSAP, CACNA1A, REEP6, DTNBP1, SRCIN1, DHTKD1, PON3, CLIC4, ZBTB43, TMEM220, MLX, PFKFB2, WWC1, GFRA4, CNIH3, PDCD2L, MOB1B, ZNF808, A4GALT, ASAP3, UNC5B, COL18A1, ZNF177, POLD3, ZNF74, ABR, AOPEP, CELF1, TMEM200C, HDHD5, SPOCK1, TOR2A, C1orf35, ZNF710, GP1BB, STARD3, PTDSS1, P3H2, CHCHD6, SYT5, RBIS, SDHAF4, ZZEF1, OPCML, FKBP5, ADCK5, VPS4A, ETV6, TGFB3, SELENOW, TRIM15, TYRO3, STYX, MRPS18A, TTLL1, FEZ2, KANK4, TAPT1, LTO1, NDUFA3, KIRREL2, ZNF485, IFT38, ZBTB42, HACD3, DNAJC6, CSMD3, CPT1A, RAB36, ADAMTS8, FAIM2, FDXR, C21orf58, XPOT, AGFG1, PTGER3, FLNB, CCDC137, FOXL1, FBXL3, PPP3CC, PCDHAC2, GID4, EOGT, TMEM185B, SHANK3, PSTK, CHSY1, ZDHHC1, DNAJC11, HCRTR1, BRPF3, TAF5, HDAC11, RALGAPB, AP3B2, SLC10A4, ARRB2, PI4KA, ZNF331, SPOPL, TSPYL1, BACE1, RMI2, HMOX1, PLCG1, PCP4L1, PPP2R3B, JAM3, CGAS, RBMS1, GRSF1, ZNF653, ZFP69, SERPINH1, SYT13, ECRG4, SFXN1, FAM161A, RBM6, NDE1, CTPS2, PIP5KL1, CCK, IRF5, ZIC1, SMO, SEC61G, IQGAP1, ZC2HC1C, ZNF341, ADRA1B, SPECC1L, CSNK1D, CLBA1, GPR137C, GPD2, ATP12A, SOX1, EVI5L, CDPF1, SNTA1, GIT1, RPL14, SPPL2A, SLC5A5, C4orf36, TMX4, ZFP3, CARD8, PIK3R2, POLG2, WNT7B, PEX11A, TEDC1, GRIN1, TRIP4, IL12B, DCST1, IGHMBP2, GNE, MAST1, REM2, HENMT1, AFAP1L1, CELF2, RAB37, GPC2, PTDSS2, MBOAT2, ADGRB1, CCDC15, FXYD7, POLR3B, RNF166, POU6F2, CRTC3, NBL1, MPHOSPH9, USP19, PNMA8A, SMARCAL1, CACNA2D3, MYADM, FAM169A, OPRD1, ZNF444, PLAG1, AADAT, ARHGAP45, CDC20, HAUS1, FUT1, CHP2, PROP1, MYO6, GDF1, KRI1, FIMP1, ZNF83, AGTR1, TBC1D12, ARID3C, MEDAG, YBEY, XYLB, HIF1AN, FBXL2, CCL21, EPS8L2, HEXB, MFAP1, PHOX2A, NUP85, FLII, ATL3, RANGRF, RAP1GAP, NAGLU, ATP2A3, CDK10, GLDC, LEMD2, EIF3G, SLC30A10, HDAC1, LRRK2, CNTN4, TRDMT1, CES4A, PHETA2, DNAAF4, TNK2, ARMH3, CTSV, MATK, CHCT1, LCNL1, AP5Z1, NGB, RAB24, TOP3B, DNMT3B, KRT86, FIGNL2, RECK, TCAF1, RREB1, KCNK18, PLBD1, SIVA1, CHCHD10, PRELID3B, RYBP, VRK1, ECI2, RWDD2B, C1orf56, HYAL2, RTF1, SP8, FARSA, HDHD3, SLC67A1, TNPO2, SNCB, MYO5C, ESR1, SMARCD3, MICALL1, CARMIL3, LRRC14, COL20A1, ZBTB7B, ADPRS, MFSD2A, LMF1, DLL3, HACD1, INF2, FAM193B, MLST8, PLEC, TMEM233, ZNF487, CCDC57, PARN, CEP104, GRID2IP, TMEM70, NARF, JMJD4, CLK2, METTL16, ANKRD45, SDK1, MRPL38, TOMM6, TRAPPC12, ANKS1A, GPM6A, R3HDM4, GCDH, ZNF415, EVC2, MOGAT3, MOB4, METAP1, SLC7A6, PARK7, FBP1, ZNF593, PLPPR3, PEX11G, OSBPL3, GJD4, ZFP90, NINJ2, RILPL1, RUNDC3A, HMOX2, HAT1, NDUFAF7, CRMP1, PLEKHG2, GTF3C6, TMEM8B, BMS1, ZNF697, PTPN18, YPEL4, STOX1, TBKBP1, MFGE8, SPATS2L, SORBS3, KDM5B, SNU13, OVCA2, SCARB1, TBCD, NACC2, PCMTD1, DEDD2, SPON2, TSPAN11, MEAF6, TM9SF2, SLC41A3, OTUB1, SUPT4H1, ADAM11, RRP1, RACK1, NUS1, FBXL19, PRKCD, COA7, GNA14, IAH1, ID1, MRPL36, FBXL16, IL13, DRAM1, OLFM1, GGPS1, SAE1, ACE, SNRNP70, GRAMD2A, COL5A1, ATIC, SKI, GTF2I, EPHX4, VGLL3, SERINC2, LDLRAD3, VEZF1, TCFL5, ISOC2, ASB6, WDR18, GMNN, XKR8, PCDHGC5, LRRC47, GIPC2, IGSF9, DHODH, MXD4, SH3RF1, DSC2, INTS15, ENPP7, HYI, PUS7, KCNT1, FGFR1, SUPV3L1, ZC3HAV1L, USP39, PLCL2, C2orf42, CDK5RAP3, LEPR, ZNF432, MACROD1, MTG1, PDIA6, EPHA10, RBP4, TRAPPC9, SFRP2, LIPE, S100A13, PDXK, TRIM58, NPR1, PPP5C, CH25H, KIF19, GLTP, PDCD6, PSME1, TAFA5, TMEM41A, IL10RA, TMEM52, BMP8A, NFKBID, IRAK3, DDX19A, NKPD1, TMEM168, CBARP, TLE2, WDR86, SH3PXD2A, TUBG2, SLC66A1, IQGAP3, UBE2QL1, ZNF497, XPO7, BHLHA9, ZNF414, MSRB3, CREBRF, SMG6, COX19, DIMT1, ZNF426, INSYN1, C19orf44, ADAMTSL4, PTPRE, KLK1, NOP2, SLC6A1, CCDC12, DUSP12, FHIP1A, NOL9, ADGRB2, REXO4, CWF19L1, TTLL13, RHOV, TPD52, NMRK2, PLTP, ZBTB26, LRWD1, SRGAP3, MARVELD2, MOSPD3, SETD6, CC2D2B, KLHDC8A, DSCAM, JAGN1, XYLT2, ROPN1L, MRPL4, CPLANE2, ZNF777, ARF6, BCKDHB, OAZ2, KIAA0319, FAM117B, SPACA6, EPB41, TBX15, TRIM14, C4orf46, PCF11, NFU1, EIF3L, DNAJB1, ATP8A2, ZNF518B, PAX2, ZNHIT1, CARHSP1, IL17RA, ARL5C, SEMA3B, TRNT1, FLYWCH1, ZNHIT6, HES5, TOM1, RNGTT, SLC66A2, ZNF671, RNF41, HID1, SIAE, GPI, ADAMTSL5, IL17C, HAND2, BFSP1, MAGEF1, ZNF652, GOLGA1, NHP2, CHPF, FAM110D, DNLZ, HAGHL, OTUD3, HECTD3, ANKRD39, PCMTD2, OCA2, ZNF560, ALS2CL, ZFAND2A, B4GALT5, UFSP1, SACK1F, CD47, LRRC71, MRPL34, VPS26C, HES3, PLEKHB1, NMB, EID3, GPR39, LRRN2, TRANK1, ATOH1, STARD5, RNASEH2C, CLPTM1L, ADAM19, ITGB1BP1, FKBPL, CEMP1, GINS1, GFUS, NOL11, TTLL3, SLC27A6, IGSF3, SOCS5, ANAPC4, KLHDC4, EEPD1, ZNF586, ZFTA, ACOT11, RRAS2, EIF4E3, MAGI2, DOP1B, STX18, C19orf25, APH1B, NAT14, CMAS, RBM15B, B3GALNT1, ARHGAP10, ZNF665, MAP2K2, TFCP2, TIPE1, ZNF329, GINS4, DYRK1B, PAPPA, RECQL4, POP7, DPH1, ANKFY1, SNAP23, IL17REL, ANTXRL, ELOVL7, PSMD8, EIF4G1, ACKR3, CDC42EP5, TRIM28, ABCC5, PPP1R15A, RAPGEFL1, HILPDA, OLA1, TSTD1, GTF2A2, CYS1, GRHL3, KREMEN1, TWSG1, XRCC2, ARHGEF11, FSD1L, TUSC1, POLR2H, DLGAP3, MELTF, IGF2BP3, STK32C, ITGB3, TSKU, GAS7, MOB3A, RGMA, HLTF, ZMYM1, IFIT5, SMTNL2, TNFRSF4, FAM131A, NUDT18, ADAT1, SPATA7, CBFA2T2, WDR59, HBQ1, ZNF467, GSR, SLC2A4RG, RAD9A, CPZ, CHST12, REST, SIM2, FANCA, CACNA2D4, ZNF689, MEIS3, PHF11, BTBD17, NINL, SLC27A4, FUCA2, BMP8B, ZNF549, TBX4, ABL2, SNRNP200, PRR14L, GORASP2, CHST3, MORN1, WDR38, MSX2, RPL36, MYH14, HECA, SORBS2, MYBL2, SAR1A, TAF1C, TCF21, EIF2B3, IL20RA, PTP4A2, CKB, ODF2L, C18orf32, MIXL1, GRHL1, SELENOO
